Paper: PMC4093333
Source: Rummagene, which extracts columns of genes from supplementary tables. Genes are given as human symbols even where the study used another organism, and not in the table's order.

Column: ajas-26-5-609-2.pdf-3-Gene_symbol
Genes (10): NPY PDE8B GREM2 PDCL2 OR10A7 RHOBTB2 PIK3C2B SH3PXD2A RXFP1 SEMA3G

Column: ajas-26-5-609-2.pdf-4-Gene_symbol
Genes (44): NPFFR2 HTT ADGRG3 TBC1D20 MAPKBP1 RND3 GRAP2 SOCS2 WNT4 CHRM2 FGB FGD4 STC2 TOB1 P2RY2 PDE1A GREM1 ARHGAP28 LTBP3 NLE1 CRABP1 SPAG9 ITSN1 GPR39 CASS4 NGEF SSTR3 INPP4A SRGAP1 SFRP4 VAV2 FGF14 PDE9A ARHGEF12 UTP25 RAPH1 OXTR RGS9 CRHBP RXFP3 RALGAPA1 MPP3 VCPKMT WNT3

Column: ajas-26-5-609-2.pdf-5-Gene_symbol
Genes (40): GRIN2B KIRREL3 ADRA2B TSPAN5 RASL10B GABRG2 GNA13 POR MPP1 PLXNC1 CACNA2D1 SLC8A1 KCNT2 ALS2CL FGF12 CACNA2D3 PLXDC2 SCN9A ARL10 ATP6V0A4 EFCAB5 JPH3 CCKAR CSF2RB SIPA1L2 SERINC5 NIPAL4 ATP13A3 GABRB2 KCNK2 TBC1D24 ANXA10 SLC4A1 SPATA22 SPOCK1 NDUFA7 PLXNA1 SPRED2 MOB1B KCNJ1

Column: ajas-26-5-609-2.pdf-6-Gene_symbol
Genes (43): COL8A2 KCNJ5 SRPX PKP2 NTNG1 CDH9 COL13A1 CNGA3 SVEP1 GRIN3A PPFIA1 CDHR1 FAT2 KCTD16 LAMB4 PKP1 DLG1 KCNK17 LAMC1 LAMA4 CDH18 MEGF10 CLDN20 EPDR1 OTOP1 CHAD CPNE8 LAMA2 CD72 FBLN1 P2RX4 ATP6V1A NRXN3 FNBP4 NINJ2 EGFL6 OTOF COL12A1 CNNM1 CRTAC1 SDK2 GPNMB CLDN8
